Source: Rummagene, which extracts columns of genes from supplementary tables. Genes are given as human symbols even where the study used another organism, and not in the table's order.

Genes (5): RUNX2 BGLAP SPP1 GAPDH IBSP
Column: v1.xml-Table_1-Definition

Paper: PMC2813991
